Source: Rummagene, which extracts columns of genes from supplementary tables. Genes are given as human symbols even where the study used another organism, and not in the table's order.

Genes (11): CCNB1, CD68, CDK1, EIF4A3, GATM, IFI30, IL6, LIF, NDUFAB1, NSFL1C, RPL32
Column: 41597_2026_7824_MOESM1_ESM.xlsx-Rat-Table_S1_Primer_sequences_forward_and_reverse_used_for_RT_qPCR_validation_of_selected_genes_Rat; 41597_2026_7824_MOESM1_ESM.xlsx-Pig-Table_S1_Primer_sequences_forward_and_reverse_used_for_RT_qPCR_validation_of_selected_genes_Pig

Genes (338): AARS2, AASDHPPT, ABCB6, ABCD1, ABHD17A, ABHD18, ACAA2, ACADL, ACADM, ACADS, ACADVL, ACAP3, ACBD4, ACOX3, ACSF2, ACSF3, ACSL1, ACSS2, ACSS3, ACTA2, ACTG2, ACTN2, ACTR1B, ADAMTSL2, ADAMTSL4, ADAMTSL5, ADAP1, ADCY5, AGAP2, AHCYL2, AK3, ALDH5A1, ALG12, AMN1, AMOTL2, ANKRD11, ANKRD24, ANKRD54, ANXA4, AP2A1, AP5B1, AQP4, ARPP21, ART1, ARVCF, ASB10, ASB18, ASPSCR1, ATP1B1, ATP2A2, ATP2A3, BARX2, BCL9L, BFAR, BORCS6, BRD3, C1QBP, CASKIN2, CASZ1, CBFA2T2, CBX4, CCNF, CFAP410, CHCHD6, CHID1, CHPF, CLCN4, CLPP, COL18A1, COMT, COMTD1, COPG2, COQ5, COQ8A, CORO1B, CPED1, CPT1B, CPT2, CRHR2, CRLS1, CROCC, CSF1R, CTBP1, CTF1, CTSF, DAB2IP, DAGLA, DALRD3, DBT, DDAH1, DECR1, DEF8, DHODH, DHRS4, DHRS7B, DMWD, DNAAF5, DOCK8, DOK7, DVL1, DYRK1B, E4F1, ECH1, ECHDC3, EIPR1, ELMOD2, EMC10, ENDOG, EPN1, EPN2, ERMP1, ESRRA, ETAA1, ETFDH, ETFRF1, EVI5L, EXOSC6, FAAH, FAAP100, FAM13C, FAM53A, FARP2, FBXO46, FBXW8, FDX1, FGFRL1, FHOD3, FIZ1, FLAD1, FLII, FLOT1, FMO2, FREM2, FSCN1, FZD1, GATB, GBE1, GDE1, GLRX5, GPAM, GPC1, GPR137, GRB14, GSR, GSTK1, GTF2IRD1, HADH, HADHA, HADHB, HLTF, HOMER2, HOOK2, HPN, HSDL2, HVCN1, HYI, IBA57, ID3, IDH2, IDUA, IFT140, IFT80, IFT81, IGDCC4, IGSF8, INSYN1, ISCA2, ISYNA1, ITGB6, ITPR2, KANSL1L, KATNB1, KCNC1, KCNQ4, KLF15, KLHL36, KLHL38, KREMEN1, LAPTM4B, LBX1, LDHD, LETM1, LGI1, LIG1, LMOD1, LPL, LRP3, LRP5, LRRC47, LRSAM1, LRWD1, LTBP3, MAGIX, MALSU1, MAP2K5, MASP1, MAVS, MCCC2, MCF2L, MCRIP2, ME3, MED30, MEGF8, MEOX1, METTL21C, MFN2, MIB2, MIEF2, MIGA1, MIGA2, MIPEP, MLYCD, MMP16, MROH1, MRPL36, MRPS12, MRPS26, MTG1, MTG2, MVD, MYBPC1, MYEF2, MYH11, MYH7B, MYL2, MYLK, MYO10, MYO6, MYOM3, MYOZ2, N4BP2, NAA35, NAXD, NBN, NCKAP5L, NDUFB11, NELFA, NET1, NFKBIB, NFKBIL1, NIPSNAP2, NNT, NOP53, NPHP4, NPRL3, NR2F6, NT5C1A, NTN1, NTRK2, NUBP2, NUBPL, NUDT12, NUDT16, NUMA1, OPLAH, OXA1L, OXCT1, PACS1, PANK1, PANK4, PARD3B, PBX1, PDE3B, PDE7A, PDK1, PELI3, PEX7, PFKL, PGM5, PHB2, PHOSPHO2, PHYH, PIGQ, PIKFYVE, PIP4P1, PIR, PITPNM1, PITX3, PKD1, PKIA, PLA2G6, PLD3, PLEKHG3, PLIN3, PLIN5, POLL, PPA2, PPARA, PPCS, PPIF, PPM1K, PPM1L, PPP1R10, PPP1R12B, PPP1R37, PPP1R9A, PPP6R2, PPTC7, PRKAG1, PRKD2, PROSER2, PROX1, PRRX1, PTGES2, PWWP2B, QDPR, RASIP1, RBM38, RCAN2, RECQL5, REX1BD, RFX5, RGS5, RHBDD2, RHBDD3, RMC1, RNF166, RNPEPL1, ROS1, RSPO3, S100PBP, SATB1, SCAF1, SCOC, SCP2, SEMA3G, SHMT1, SIPA1, SIRT5, SLC16A7, SLC22A3, SLC25A3, SLC25A42, SLC27A1, SLC2A4, SLC35E4, SLC45A4, SLC4A3
Column: 41597_2026_7824_MOESM3_ESM.xlsx-4h-Table_S3_Lists_of_differentially_expressed_genes_DEGs_at_each_time_point_versus_uninjured_control_for_rat_and_pig_separately

Genes (174): AATF, ACTR5, ADGRG6, ADRB2, AFTPH, ANKRD12, ANXA5, AP4B1, ARHGAP21, ATP11C, AVIL, AXL, BACH2, BMS1, BOC, CACHD1, CAD, CADM4, CAPZB, CARMIL1, CASP7, CAVIN4, CBFB, CD68, CD9, CHCHD5, CHST10, CHST2, CKAP4, CLCN5, CLIC2, CLMP, CLOCK, COL5A3, COLGALT1, CPXM1, CRABP1, CREB3L1, CREB3L2, CSPP1, CTNNA1, CTNNBL1, CTR9, CTSB, CYP7B1, DAB2, DCAF12, DCUN1D4, DDX23, DDX5, DDX59, DEGS1, DHX15, DKC1, DLL1, DNAJC17, DRAM1, DRAP1, DST, DYNLL1, ECM1, EEF2K, EIF1AD, EIF2AK2, EIF4G2, EMP2, EMP3, ENO3, ENTPD4, ERC1, EXT1, FAM111A, FAM20B, FANCD2, FGFR1, G3BP1, G6PD, GABPB1, GALK2, GALNT15, GJA1, GJC1, GLS, GPD1, GPI, GPR183, GPRC5B, GPSM2, GPX1, GRK4, HERC6, HSD17B7, HSPA13, HYOU1, IL33, ILF2, INPP1, KDELR2, KHDC4, KMT5A, KPNA2, LAT2, LMO7, LYAR, MACF1, MAN1A1, MAN2A1, MANF, MAP1A, MAP3K5, MBD2, MICAL1, MSH6, MVP, MYH3, MYH8, NCBP1, NCOA5, NECTIN1, NFYA, NLE1, NPM3, NTN4, NXF1, OSBPL6, OTULIN, PAPSS1, PARP8, PGM2, PHGDH, PITPNB, PKDCC, PKNOX1, PLAGL1, PMP22, PNP, POLR1C, POLR2F, PPL, PPP4R3A, PRP4K, PRPF19, PRSS23, PSPH, PTPN9, PUS1, PXYLP1, RAB9A, RAD9A, RAP2B, RASA2, RBM14, RNH1, RPF2, RPL3, RRP7A, RTKN, RXRG, S100A11, S100A6, SASH1, SEC24D, SEC61A1, SEC61B, SERPINB8, SFMBT1, SFXN3, SH3GL1, SINHCAF, SLC17A9, SLC25A24, SLC39A10, SLC43A2, SLC6A8
Column: 41597_2026_7824_MOESM3_ESM.xlsx-4h-Unnamed_2

Genes (120): ACOT13, ACTC1, ADAMTS20, ADGRA2, AFAP1L1, AGRN, AJUBA, APBB1, ARX, ASPN, ASTE1, ATP5F1D, B3GALT4, BCAM, BMP6, CACNA1H, CARD10, CARS2, CASQ2, CAVIN3, CCDC102A, CDKN1C, CNTLN, COQ4, COQ7, COXFA4, DACH1, DAPK2, DCAKD, DDO, DKK2, DTYMK, ELN, EMILIN1, EOGT, EPHX1, ETFB, EVA1B, FABP3, FCGRT, FOXO6, FXN, FZD10, GEMIN8, GLI4, GPT, GTSE1, GULP1, HDAC10, HEYL, HIC1, HMCN1, IDH1, IGF1, IGSF1, INPP5J, JCAD, KCNH2, KGD4, KMT5C, LOXL1, LRP11, LRPAP1, LRRC14B, MAMSTR, MDH1, MGMT, MGST3, MMP28, MRPL12, MRPL33, MRTFA, MUS81, MXD4, MXRA8, MYADML2, MZF1, NAAA, NCALD, NDUFAB1, NDUFB10, NDUFS8, NEU3, NEURL1B, NEURL2, NOSIP, NOTCH3, NUDT7, NYNRIN, OLFML2A, PALM, PAM16, PCDH12, PDE2A, PEG3, PLCB4, PLEKHH3, PLGRKT, PLXND1, POLR3H, PPARGC1B, PPP1R14A, PRR12, RADIL, RASL12, RGMB, RGS12, RNF207, SBK2, SCPEP1, SDHC, SEC14L5, SELENOP, SFT2D3, SH3KBP1, SHANK3, SHOX2, SIRT3, SIX5, SLC35F1
Column: 41597_2026_7824_MOESM3_ESM.xlsx-4h-Unnamed_3

Genes (30): ADAMTS8, ADORA1, ANKRD10, CAMKK1, CASQ1, CD276, COL5A2, CTSH, GIMAP4, IFI30, IL16, INTS6L, KRTCAP2, LARP6, LMNB2, LPAR1, MRPS18C, MYBPH, NME1, PAPSS2, PAX7, PCK2, PLEKHA8, POMGNT2, PPIB, PSMD10, RAB26, RGS10, RHOBTB3, SLC30A3
Column: 41597_2026_7824_MOESM3_ESM.xlsx-4h-Unnamed_5

Genes (910): AAAS, AASDH, ABCA8, ABCA9, ABCC10, ABCD3, ABCD4, ABHD8, ABLIM3, ACP2, ACP5, ACVR1, ACVRL1, ADA, ADAM10, ADAM33, ADAMTS10, ADAMTS2, ADAMTS6, ADAMTSL3, ADAP2, ADCK2, ADGRA3, ADGRL1, ADH5, ADI1, ADRA2B, AGA, AIF1L, AIMP2, AKIP1, ALAD, ALDH1A2, ALDH1A3, ALDH1L2, ALG6, ALG8, ALKBH2, ALMS1, AMIGO2, ANAPC15, ANAPC4, ANGPTL1, ANGPTL2, ANKMY2, ANKRD34A, ANKRD42, ANLN, AP1S1, AP1S2, AP2S1, AP3M1, AP5M1, APIP, APLF, APLP1, APPL2, ARAP3, ARHGAP18, ARHGEF15, ARHGEF2, ARHGEF26, ARHGEF28, ARL13B, ARL6, ARL6IP5, ARL6IP6, ARMCX2, ARMCX6, ARSA, ARSB, ARSK, ASAH1, ASAP3, ASB15, ASF1B, ASPM, ATAD5, ATF5, ATG14, ATM, ATP1B4, ATP23, ATP2B4, ATP5IF1, ATP5MC3, ATP5PF, ATXN7L1, B3GNT9, B4GALT2, B4GALT4, B9D2, BAD, BANF1, BARD1, BCDIN3D, BCL2L12, BCL9, BCORL1, BCS1L, BEST3, BGN, BIRC5, BLVRA, BMP1, BMP5, BMPER, BPNT1, BSCL2, BST2, BTNL9, BUB1, C1QTNF2, C1QTNF6, C1QTNF7, C2CD5, CACNG6, CACYBP, CADPS2, CALCRL, CALHM5, CAPN5, CAPN6, CAPRIN2, CARF, CARNS1, CASP1, CASP9, CAV1, CAV2, CAVIN2, CBFA2T3, CBX5, CBX6, CC2D2A, CCDC12, CCDC125, CCDC134, CCDC14, CCDC141, CCDC167, CCDC191, CCDC28A, CCDC34, CCDC39, CCDC51, CCDC62, CCDC69, CCDC8, CCDC82, CCL21, CCM2L, CCNB1, CCND1, CCND3, CCNQ, CCS, CD109, CD180, CD34, CD81, CDC42EP1, CDC7, CDCA3, CDCA7, CDCA8, CDH13, CDH2, CDH23, CDH5, CDIPT, CDK1, CDK2AP2, CDKN2C, CDKN3, CDON, CDR2L, CENPA, CENPE, CENPF, CENPI, CENPT, CEP295, CEP41, CEP55, CEP78, CEP95, CERCAM, CGNL1, CHAF1B, CHCHD1, CHEK2, CHODL, CHP2, CHRAC1, CHRNA1, CHST12, CHST7, CHTF18, CILP, CITED2, CKAP2, CKAP2L, CKMT2, CLDN1, CLEC11A, CLEC14A, CLEC3B, CLN8, CLSTN1, CMPK2, CMSS1, CMTM3, CNIH1, CNNM3, CNRIP1, CNTROB, COA4, COL14A1, COL15A1, COL1A1, COL3A1, COL4A5, COL5A1, COL6A6, COLEC12, COLGALT2, COMMD1, COMMD6, COPZ2, CORO2B, COX4I2, COX5B, COX7A2, COXFA4L2, CPAP, CPPED1, CPQ, CRYL1, CRYZ, CTBP2, CTH, CTHRC1, CTTNBP2, CUEDC2, CXCL12, CXCR4, CXXC5, CYB561A3, CYB5A, CYBRD1, CYP26B1, CYP2U1, CYP39A1, CYYR1, DACT1, DARS2, DBI, DBN1, DBP, DCBLD1, DCHS1, DDAH2, DDX28, DFFA, DGKE, DGKZ, DGUOK, DHCR7, DHRS11, DHRS3, DHRS7C, DHTKD1, DIAPH3, DISP1, DLG4, DLG5, DLGAP5, DMPK, DNAH11, DNAJC15, DNAJC19, DNAL4, DNASE1L1, DNASE1L3, DNM1, DOCK6, DOCK9, DOK4, DOK5, DPT, DPYSL2, DPYSL3, DSEL, DSN1, DTD2, DTWD1, DUSP10, DUSP19, DUSP23, DZIP3, EBF2, ECT2, EDNRA, EFCAB7, EFHD1, EFS, EGF, EGFLAM, EHD2, EIF2AK3, ELK3, ELP6, EMCN, ENGASE, ENPP1, EPB41L3, EPB41L4A, EPHB3, EPHB4, ERCC6L, ERG28, ERMARD, ERO1B, ERP29, ESD, ESM1, ESPL1, ESR1, ETV1, ETV5, EVC, EVC2, EVL, F11R, F13A1, FABP4, FADS1, FADS2, FAHD1, FAM114A1, FAM117A, FAM13A, FAM149B1, FAM151B, FAM161B, FAM162A, FAM167B, FAM171B, FAM20C, FANCE, FAP, FBN1, FBP2, FBXL19, FBXL6, FBXL7, FBXO9, FBXW7, FGD5, FGF18, FGFR4, FHL5, FITM2, FKBP14, FKBP7, FLVCR2, FMO1, FMO4, FN3K, FN3KRP, FNDC1, FOXM1, FOXRED2, FRMD8, FRYL, FSD2, FSTL1, FUNDC1, FZD2, FZD6, G2E3, GALNT16, GALNT18, GALNT5, GDPD5, GEMIN7, GGCX, GGH, GIMAP6, GIN1, GINS1, GINS3, GLB1L, GLIS2, GLT8D1, GLT8D2, GMPPA, GNB1L, GNB5, GNPDA1, GNPDA2, GOLIM4, GOLPH3L, GPCPD1, GPIHBP1, GPX7, GPX8, GRIA4, GRIP2, GTF2H3, GTPBP3, GUCY1A1, GUCY1B1, GUSB, HACD1, HACD2, HACE1, HACL1, HAUS7, HCCS, HDAC11, HDAC7, HDAC9, HDDC3, HDHD3, HDHD5, HES6, HEXB, HEY1, HFE, HIBCH, HID1, HIGD1A, HIKESHI, HLF, HMMR, HOXB7, HOXC6, HOXC8, HOXC9, HOXD9, HR, HRAS, HS1BP3, HS3ST5, HSBP1, HSCB, HSD3B7, HSPA12A, HSPA12B, HSPB3, HTRA3, HUS1, HYLS1, HYPK, IFI44, IFT122, IFT25, IFT46, IGFBP5, IGFBP7, IKBIP, IL34, ILK, IMMP1L, IMPA1, IMPDH1, INKA2, INVS, IQGAP3, IRS1, IRX5, ISLR, ITGA11, ITGA6, ITGA8, ITGAE, ITGB1BP2, ITM2A, ITM2B, JAM2, JRKL, KANK3, KBTBD3, KCNJ2, KCNJ8, KDELR3, KDM8, KHDRBS3, KIF11, KIF20A, KIF20B, KIF22, KIF24, KIF2C, KIF4A, KIFC1, KIT, KLC4, KLHDC8B, KLHL13, KLHL17, KLHL42, KRT10, KY, LAMA4, LAMB1, LAMTOR2, LAPTM4A, LDB2, LEPR, LEPROT, LGALS1, LGI4, LHFPL6, LHX6, LIG4, LIN9, LIX1L, LMAN2L, LMF1, LNPK, LPIN3, LRIG3, LRRC17, LRRC3B, LRRC57, LRRCC1, LRRN1, LRRN3, LSM7, LSMEM2, LUC7L3, LUM, LY86, LYSMD1, LZTS2, MAGED1, MAGEH1, MANEA, MAP2K6, MAP3K7CL, MAPK11, MAPK3, MAST3, MASTL, MBD4, MBLAC2, MCC, MCEE, MCM3, MCM6, MCOLN1, MDH2, MDK, MECOM, MEIS1, MELK, MEOX2, MEST, METAP1D, METTL17, METTL18, METTL4, MEX3B, MFAP2, MFAP5, MFNG, MFSD6, MIS18BP1, MITD1, MKKS, MLH1, MLST8, MMAA, MME, MORC3, MORC4, MOSPD3, MPC2, MPG, MPPE1, MPZL1, MRC2, MRGPRF, MRPL13, MRPL18, MRPL22, MRPL35, MRPL39, MRPL40, MRPL48, MRPL57, MRPS11, MRPS14, MRPS21, MRPS28, MRPS31, MRPS33, MS4A2, MSANTD2, MSRB2, MTERF1, MTERF2, MTFP1, MTHFSD, MTIF2, MTMR11, MVB12A, MYBL2, MYCT1, MYL1, MYL9, NAA20, NAA40, NADSYN1, NAGA, NAGK, NAGPA, NCAPD2, NCAPG, NCAPG2, NCAPH, NCEH1, NCK1, NCK2, NDC80, NDN, NDUFA13, NDUFA5, NDUFA6, NDUFA8, NDUFAF2, NDUFAF5, NDUFAF6, NDUFAF7, NDUFB2, NDUFB3, NDUFB4, NDUFC2, NDUFS1, NDUFS3, NDUFS4, NDUFS5, NDUFV2, NEK1, NES, NFATC4, NICN1, NID1, NID2, NIT2, NME6, NME7, NMNAT1, NMRAL1, NMRK2, NOTCH4, NOVA1, NOX4, NPL, NPNT, NPR1, NQO2, NR2F2, NRBF2, NREP, NRP1, NRROS, NSDHL, NT5C, NT5DC1, NT5M, NUDCD2, NUDT1, NUDT18, NUDT2, NUF2, NXPE3, OGT, OLA1, OLFML2B, OMA1, ORC5, ORC6, ORMDL2, OSGEPL1, OSR2, OXLD1, OXSM, P2RX6, P2RY1, P2RY12, P3H1, P3H3, P3H4, PAFAH1B3, PAFAH2, PALD1, PAPLN, PARP16, PARP2, PATZ1, PBK, PCBD1, PCDH1, PCDH17, PCGF2, PCOLCE, PDCD1LG2, PDCD7, PDCL, PDE6D, PDGFD, PDGFRL, PDIA4, PDIA5, PDZD11, PEA15, PEAR1, PECR, PFDN1, PFKFB1, PGAM2, PGK1, PGLS, PGM3, PGPEP1, PHETA1, PHETA2, PHLDB2, PIAS3, PID1, PIGH, PIGK, PIK3C2B, PIK3CG, PIK3IP1, PIK3R4, PIMREG, PIN4, PIP5K1C, PLA2G4B, PLAC9, PLCD3, PLCG1, PLD2, PLEKHN1, PLK1, PLK4, PLOD1, PLSCR3, PLSCR4, PLXDC1, PLXNA3, PLXNB1, PNISR, PNKD, PNPLA6, POFUT1, POLA1, POLI, POLM, PON2, POP7, POPDC1, POSTN, POT1, PPARG, PPIC, PPIH, PPIP5K2, PPM1H, PPM1J, PPM1M, PPP1R14C, PRC1, PRDX4, PRELID2, PRICKLE2, PRKRA, PROM1, PRRX2, PRTFDC1, PSMB8, PSMG3, PTCH1, PTGES3L, PTGFRN, PTGR1, PTK7, PTN, PTPN7, PTPRA, PUS10, PXDN, PYCARD, PYCR1, QPCT, QPCTL, QRSL1, QTGAL, RAB33B, RAB34, RAB3A, RAB3D, RABL3, RACGAP1, RAD1, RAD51AP1, RAD52, RARG, RARRES1, RARRES2, RBBP9, RCC1, RCN3, RDH13, RDH14, RERG, RERGL, RET, RFC3, RFTN1, RFTN2, RFWD3, RFXANK, RGL1, RGMA, RGN, RGS4, RIDA, RITA1, RMI1, RNF128, RNF144A, RNPEP, ROR2, RPA3, RPAIN, RPGR, RPGRIP1L, RPS27L, RSAD2, RSU1, RTCA, RTN4IP1, RUNX1T1, RUSC2, RWDD3, SACS, SAP30, SCAMP5, SCARB1, SCARF1, SCARF2, SCRN2, SDC3, SDCCAG8, SEC11C, SEL1L3, SELENOF, SELENOM, SEMA3C, SEMA6A, SEMA6C, SENP8, SERHL2, SERINC5, SERPINB9, SERPINE2, SERPINF1, SERPINH1, SERTAD3, SFRP4, SFXN4, SFXN5, SGCE, SGO2, SH3BGR, SH3BP4, SH3D19, SH3GLB2, SH3TC1, SHCBP1, SHISA4, SHROOM4, SIAE, SIKE1, SIX1, SIX4, SKA2, SKA3, SKP2, SLC25A15, SLC25A27, SLC25A40, SLC25A45, SLC26A6, SLC2A12, SLC30A6, SLC37A4, SLC38A6, SLC38A9, SLC39A11, SLC39A13, SLC40A1, SLC46A3, SLC49A3
Column: 41597_2026_7824_MOESM3_ESM.xlsx-4h-Unnamed_6

Genes (66): AACS, ABCA1, ABCA5, ACAD11, ACAP1, ACOT11, ACSS1, ADIPOR2, AGFG2, AKAP1, ANGPT1, ATOH8, BDH1, BICRA, CH25H, CLIP4, CXCL9, DDN, DES, DGAT1, EN1, F3, FAM43A, FBXL18, FGF1, FLNA, G0S2, GRAMD1B, GRAMD4, HDAC4, HGS, INSR, IRS2, ITGAM, ITIH4, KCNE4, KLF13, KLHL34, KRT80, LIMD1, LRRC41, MALT1, MAST2, MKNK2, MN1, MYH14, NCOR2, NDST1, NOS1, NR3C2, NTF4, PDK2, PER1, PLA1A, PLEKHF1, PNMT, PNPLA2, PRKAR2A, PROB1, PTRH1, RASL11B, SETBP1, SLC19A1, SLC22A23, SLC25A13, SLC2A5
Column: 41597_2026_7824_MOESM3_ESM.xlsx-4h-Unnamed_7

Genes (240): ABL2, ACKR2, ACSL4, ACSL5, ACTG1, ADAM8, ADAMTS4, ADAMTS9, AEN, AGO2, AKAP12, ANGPT2, ANGPTL4, ANKRD1, ANXA1, ARC, ARID5A, ARID5B, ARL5B, ASB5, ASXL1, ATP11A, ATP13A3, ATP1A1, AVPR1A, B4GALT5, BACH1, BAZ1A, BCAT1, BCL3, BCL6, BIRC3, BMPR2, BRIX1, CAPG, CBLB, CCDC6, CD44, CD53, CDKN1A, CEMIP2, CFL1, CHD1, CHSY1, CLEC1A, CNN1, CPD, CPM, CSF1, CTPS1, CTRC, DAAM1, DAPK1, DCLK1, DDX21, DDX27, DDX39A, DDX3X, DENND4A, DEPP1, DGKD, DOT1L, DUSP5, EEIG1, EIF4A1, EIF4E, ELF1, ELL2, EML4, EMP1, ENC1, EPS8, ERRFI1, ETS2, ETV6, EXTL3, FBL, FLNC, FOSL1, FRMD6, FSTL3, FTSJ3, FURIN, GADD45A, GATAD2B, GCLC, GFPT2, GLIPR2, GMFG, GNL3, GPATCH4, GPNMB, GPRC5A, GRWD1, HAS1, HECTD2, HHATL, HIF1A, HIVEP2, HK1, HOMER1, HS6ST1, HSPB8, IFNGR1, IFNGR2, IGF2BP2, IKBKE, IL1R1, IL4R, IL6, IL6R, IL6ST, INHBB, IP6K3, ISG15, ISG20L2, ITGA5, ITPKC, JAK1, JAK2, JMJD1C, KDM7A, KLF10, KLF5, KLF9, KLHL21, KLHL40, LAMC2, LGALS3, LIF, LITAF, LMNA, LONRF3, LOXL4, LRRC8C, MAP1B, MAP3K14, MAP3K8, MAST4, MAT2A, MAX, MCUB, MEDAG, MERTK, MMP19, MPHOSPH10, MRTO4, MSR1, MTHFD1L, MYC, MYD88, NAB2, NABP1, NAMPT, NAT10, NDRG1, NEK6, NFATC2, NFIL3, NFKBIZ, NOB1, NOCT, NOL6, NOL9, NOLC1, NOP2, NOTCH2, NQO1, ODC1, OSER1, OSMR, OTUD4, P2RY6, PAK1IP1, PANX1, PDCD11, PDE4D, PDGFA, PDPN, PFKFB3, PHC2, PIM1, PISD, PLAU, PLAUR, PLEK, PLOD2, PMAIP1, POPDC2, PPAN, PPP1R18, PPRC1, PROCR, PTGER4, PTK2B, PTPN1, PTPN12, PTPN2, PTX3, PUS3, PUS7, QTRT1, RAB7A, RANBP1, RANBP2, RBM19, RCAN1, RCC2, RDH10, RIPK1, RND1, RNF19A, RPS6KA3, RRAD, RRN3, RUNX1, RYBP, S100A10, SAMD9, SAMHD1, SBNO2, SELP, SEMA3F, SEMA4B, SERPINE1, SERTAD1, SFPQ, SGMS1, SGMS2, SH3PXD2B, SHISA5, SIPA1L2, SKIL, SLC11A1, SLC15A3, SLC1A5, SLC20A1, SLC23A2, SLC39A1, SLC43A3
Column: 41597_2026_7824_MOESM3_ESM.xlsx-4h-Unnamed_9

Genes (1008): AAK1, ABCE1, ABCF1, ABHD17B, ABHD2, ABRA, ABTB2, ABTB3, ACADSB, ACAP2, ACAT2, ACER3, ACTN1, ACTR2, ACTR3, ACVR1B, ADAM9, ADAMTS1, ADAMTS15, ADAMTS5, ADARB1, ADCY2, ADCY9, ADGRD1, ADGRE5, ADGRG1, ADM, ADNP2, AEBP1, AEBP2, AFF1, AFF4, AGPS, AGT, AHCTF1, AHI1, AKAP11, AKNA, ALDH1L1, ALKBH1, ALKBH5, ALOX5AP, AMFR, AMOTL1, AMPD3, ANGPT4, ANKRD13B, ANKRD13C, ANKRD17, ANKRD2, ANKRD28, ANKRD33B, ANKRD44, ANO5, ANO6, ANTXR2, AP1AR, AP1B1, AP2A2, APBB1IP, APOLD1, AQP9, ARF4, ARF6, ARFGEF1, ARG1, ARHGAP10, ARHGAP12, ARHGAP15, ARHGAP22, ARHGAP23, ARHGAP25, ARHGAP26, ARHGAP30, ARHGAP31, ARHGAP45, ARID3A, ARIH2, ARL4A, ARPC1B, ARPC5, ARRDC2, ARRDC3, ARRDC4, ASB2, ASB4, ASCC2, ASNS, ASPA, ASS1, ATAD3A, ATE1, ATF1, ATF3, ATF4, ATF6, ATG7, ATIC, ATOSB, ATP10D, ATP2B1, ATP6V1B2, ATP7A, ATP8A1, ATP8B1, ATRNL1, ATXN7, AVL9, AZIN1, B3GNT2, B4GALT1, B4GALT3, BAG2, BAG3, BAIAP2, BAP1, BCAR1, BCAR3, BCAT2, BCL10, BCL2A1, BCL2L13, BCR, BDKRB2, BDP1, BEND3, BHLHE40, BID, BIRC6, BMAL1, BMF, BMP2, BMP2K, BMP4, BMPR1B, BPTF, BRAF, BRAP, BRD1, BRD2, BRPF3, BRWD1, BTAF1, BTBD9, BTD, BTG1, BTG3, C2, C3, CAB39, CABLES2, CACUL1, CAMKK2, CAND1, CASP8AP2, CBARP, CBL, CCDC25, CCNT1, CCR5, CD14, CD163, CD200R1, CD24, CD247, CD274, CD63, CD93, CDC42EP4, CDC73, CDK12, CDK17, CDK6, CDO1, CDR2, CDV3, CEBPB, CEBPD, CEBPZ, CELF1, CEP85L, CERS6, CFD, CFLAR, CHCHD4, CHD7, CHIC2, CHKA, CHL1, CHRDL1, CHST1, CHST11, CHST3, CHUK, CIART, CIDEC, CISH, CLEC16A, CLEC7A, CLIC4, CLIP1, CLPX, CLU, CMIP, CMTR2, CMYA5, CNKSR1, CNKSR3, CNN2, CNOT6L, COL12A1, COL16A1, COQ10B, CORO1A, CPEB2, CPEB3, CPEB4, CPNE8, CPXM2, CREG1, CREM, CRIM1, CRISPLD2, CRK, CRTC2, CRTC3, CRY1, CRY2, CSF2RB, CSF3, CSF3R, CSGALNACT2, CSNK1A1, CSNK1D, CSRNP1, CSRP2, CSRP3, CTDP1, CTSS, CTSZ, CTTN, CTTNBP2NL, CTU2, CUEDC1, CUL5, CWC25, CXCL10, CYFIP2, CYLD, CYP1B1, CYTH1, CYTH4, DCAF1, DCAF10, DCBLD2, DCUN1D2, DCUN1D3, DDIT4, DDX24, DDX31, DDX50, DDX54, DDX6, DEDD2, DENND1B, DENND2C, DENND3, DENND4C, DGAT2, DHRS9, DHX33, DHX37, DIAPH1, DIDO1, DIS3, DLC1, DNAH17, DNAJB1, DNAJB4, DNAJC3, DNAJC5, DNTTIP2, DPP8, DSP, DUSP14, DUSP16, DUSP2, DUSP8, DYRK1A, E2F3, E2F4, E2F8, EAF1, ECE1, EDEM1, EDEM3, EDNRB, EDRF1, EEPD1, EFNA1, EFR3B, EFTUD2, EGFR, EGLN3, EGR1, EGR2, EGR3, EHD4, EIF3A, EIF3B, EIF3J, EIF4EBP1, EIF4EBP2, EIF4ENIF1, EIF4G1, EIF4G3, EIF4H, EIF6, ELAC2, ELF4, ELL, EMB, EMILIN2, ENAH, ENTREP1, EPB41, EPC1, EPG5, EPHA2, ERBB2, ERO1A, ESAM, ESYT2, ETF1, ETV3, EVA1C, EWSR1, EXO5, EYA4, EZR, F2RL2, F5, FADS3, FAM110D, FAM168B, FAM199X, FAM53C, FBLIM1, FBLN7, FBRS, FBXL4, FBXL5, FBXO28, FBXO30, FBXO31, FBXO32, FBXW11, FCER1G, FEM1A, FEM1B, FERMT3, FES, FGD3, FGL2, FGR, FHL2, FILIP1, FJX1, FKBP5, FLNB, FLVCR1, FMNL1, FNBP1, FNDC3B, FNIP2, FOS, FOSB, FOSL2, FOXK1, FOXN3, FOXO1, FOXO3, FOXP4, FPGS, FRMD4B, FSCN2, FST, FTSJ1, FYB1, FYN, G3BP2, GAA, GAB2, GABARAPL1, GADD45B, GADD45G, GAK, GALNT1, GAPVD1, GAR1, GATAD2A, GCC1, GCH1, GCN1, GEM, GEMIN5, GFAP, GFOD1, GINS2, GIT1, GLDN, GLIPR1, GLIS3, GLUL, GMEB1, GMEB2, GMFB, GNA13, GNA15, GNAI3, GOLGA3, GOLM1, GPAT3, GPAT4, GPR157, GPR4, GPSM3, GPX2, GRINA, GRK3, GRK6, GSE1, GSK3B, GSN, GSS, GSTZ1, GTPBP1, GTPBP4, GUCD1, H6PD, HBEGF, HCK, HCLS1, HDGFL3, HECA, HECTD1, HES1, HIF1AN, HIPK3, HK2, HK3, HLX, HMGCR, HMGXB3, HNRNPA1, HNRNPA3, HNRNPDL, HNRNPF, HNRNPH3, HNRNPR, HNRNPU, HSPA4, HSPA5, HSPA8, HSPA9, HSPB1, HSPH1, HTT, HUWE1, HYAL1, HYAL2, HYCC1, ICAM1, ID2, ID4, IER3, IER5, IER5L, IGF1R, IGSF6, IKZF1, IKZF5, IL10RA, IL13RA1, IL17RA, IL1R2, IL1RAP, IL2RA, ILF3, ING5, INHBA, INO80, INO80D, INPP4A, INPP4B, INPP5D, INSIG1, INTS6, IPO5, IPO7, IPPK, IQGAP1, IQGAP2, IQSEC1, IRAK2, IRAK4, IRF1, IRF2BP2, IRF5, IRF8, ITGA2B, ITGA3, ITGA9, ITGAL, ITGAV, ITGB1, ITGB2, ITGB7, ITGB8, ITPK1, ITPRID2, ITPRIPL1, IVNS1ABP, JADE2, JAK3, JMJD6, JMY, JPT2, KANK1, KAZN, KBTBD8, KCNAB2, KCNMA1, KCNS3, KCTD20, KCTD5, KDM3A, KDM5C, KDM6B, KIF21A, KIF21B, KLF12, KLF16, KLF2, KLF4, KLF6, KLF7, KLHDC4, KLHL15, KLHL18, KLHL2, KLHL25, KLHL26, KLHL41, KNOP1, KPNA1, KPNA3, KPNA4, KRI1, KSR1, LAPTM5, LARP1, LATS1, LCP1, LCP2, LDLR, LEMD3, LGMN, LHFPL2, LIMK1, LIN7C, LLGL2, LMBR1L, LMBRD2, LMCD1, LNX2, LONRF1, LOX, LPCAT2, LPGAT1, LPIN1, LPP, LRBA, LRCH1, LRCH3, LRRC2, LRRC25, LRRC32, LRRC58, LRRC59, LRRC8A, LRRC8B, LUZP1, LYN, LYSMD3, LZTS3, MAFF, MAFG, MAML1, MAML2, MAN1A2, MAN2A2, MAP2K3, MAP2K7, MAP3K1, MAP3K2, MAP3K20, MAPK14, MAPK1IP1L, MAPK8, MAPKAPK3, MBD1, MBNL1, MBTD1, MDM2, MECP2, MED1, MED13, MED13L, MED15, MEF2A, MET, MGA, MGAT4A, MGAT5, MGST1, MICALL1, MID1IP1, MIDN, MINPP1, MLLT1, MLLT6, MLXIP, MMP9, MNT, MOB3A, MOB3C, MOV10, MRC1, MREG, MSN, MSTN, MTCL1, MTDH, MTHFD2, MTMR10, MTMR12, MXD1, MYBBP1A, MYF6, MYO1B, MYO1F, MYO1G, MYO5A, MYO9A, MYO9B, MYOD1, MYPN, N4BP1, N4BP2L1, NAA25, NAP1L1, NASP, NAV1, NCBP2, NCF4, NCKAP1L, NCOA2, NCOA7, NDEL1, NDFIP2, NEBL, NEDD4L, NEDD9, NEK7, NEK9, NFAT5, NFE2, NFE2L1, NFE2L2, NFKB1, NFKB2, NFKBID, NFKBIE, NFS1, NFX1, NHSL1, NINJ1, NIP7, NIPA2, NKAIN1, NKRF, NLRC5, NLRP3, NMT1, NOC3L, NOG, NOL8, NOP14, NOP58, NOP9, NOS2, NOS3, NPC1, NPLOC4, NR4A1, NR4A2, NR4A3, NRAP, NRAS, NRG1, NRIP1, NRXN1, NSD3, NSUN2, NT5DC3, NUCKS1, NUCLEOLIN, NUDCD3, NUFIP2, NUP153, NUP160, NUP188, NUP50, NUP54, NUP93, NUP98, OCRL, OGFOD1, OGFRL1, OLR1, ORAI2, OSBPL11, OSBPL8, OSGIN1, OSM, OTUD1, OTULINL, P2RY2, PABPC1, PAK2, PAQR8, PARP9, PATL1, PC, PCDH7, PCF11, PCGF5, PCNA, PCNX1, PCYT1A, PDE12, PDE3A, PDE4B, PDE4DIP, PDK3, PDK4, PDLIM1, PDP2, PDPK1, PDS5A, PDZD8, PEAK1, PELI1, PELO, PENK, PES1, PEX5, PFKFB4, PFKP, PGAM5, PGAP3, PGS1, PHC3, PHF13, PHLDA1, PHLDB3, PI15, PI4K2B, PIAS1, PICALM, PIEZO1, PIGA, PIK3R1, PIK3R5, PIM3, PKIB, PKN1, PLA2G7, PLAT, PLCB1, PLCB2, PLEC, PLEKHA7, PLEKHM2, PLEKHM3, PLIN1, PLIN2, PLIN4, PLK3, PLS3, PLSCR1, PLXNA2, PLXNC1, PM20D2, PMEPA1, PML, POLG, POLR1A, POLR1B, POLR1E, POLR3E, POR, PPARD, PPARGC1A, PPFIA1, PPIL4, PPP1CB, PPP1R15A, PPP1R16B, PPP1R27, PPP1R3B, PPP1R3C, PPP1R3D, PPP2R1B, PPP4R1, PRAM1, PRDM2, PRDM4, PRKAA2, PRKCD, PRPF40A, PRRC2B, PSEN1, PSMD1, PSMD11, PSMD3, PSME3, PSME4, PSTPIP1, PTAFR, PTBP3, PTGER2, PTGES3, PTGIR, PTGS2, PTP4A1, PTPN11, PTPN14, PTPN18, PTPN23, PTPN6, PTPRB, PTPRC, PTPRE, PTPRJ, PUM3, PURB, PXK, PYGL, QTRT2, R3HDM1, RAB11FIP5, RAB12, RAB27A, RAB3GAP1, RAB3GAP2, RAB8B, RABGEF1, RAC2, RAD54L2, RALGAPA2, RAMP3, RANGAP1, RAP1B, RAPGEF1, RAPGEF4, RAPGEF5, RARA, RASD1, RASGEF1B, RASGRP4, RASSF1, RASSF2, RASSF5, RASSF8, RBM15, RBM28, RBM47, RBMS1, RBPJ, RC3H1, RCL1, REL, RELA, RELB, RELL1, RELT, REST, RGS1, RGS16, RGS19, RHBDD1, RHBDF2, RHOBTB1, RHOF, RHOU, RICTOR, RILPL1, RIN3, RIOK1, RIOK3, RIOX1, RIPK3, RIPOR2, RLF, RMDN3, RMND5A, RMP64, RND3, RNF125, RNF144B, RNF150, RNF19B, RNF38, RNF4, ROBO4, ROCK2, RORA, RP2, RRP1, RRP12, RRP1B, RRP8, RRP9, RRS1, RTN4RL1, RXRA, S100A8, S1PR1, SACK1G, SACK1H, SAMD4A, SAMD4B, SAT1, SBNO1, SCN3B, SDAD1, SDC1, SDCBP, SEC23B, SEC24A, SEC24B, SECISBP2L, SELL, SEMA4A, SEMA6B, SEMA6D, SEMA7A, SENP2, SERPINB10, SERTAD2, SESN1, SETD1A, SETD2, SETD7, SF3B3, SFRP1, SFXN1, SGK1, SGPL1, SH2B3, SH3BP2, SH3RF2, SHISA2, SIAH2, SIDT2, SIK3, SIMC1, SLC12A9, SLC15A4, SLC16A10, SLC1A3, SLC1A4, SLC20A2, SLC25A25, SLC25A37, SLC25A5, SLC30A4, SLC30A7, SLC35E1, SLC35G1, SLC38A2, SLC38A4, SLC39A14, SLC39A6, SLC39A8, SLC3A2, SLC41A1, SLC41A2, SLC41A3, SLC4A4, SLC4A7, SLC6A6, SLC7A1, SLC7A11, SLC7A5, SLC7A8
Column: 41597_2026_7824_MOESM3_ESM.xlsx-4h-Unnamed_14

Genes (735): AAGAB, AASDHPPT, ABCA5, ABCB6, ABHD10, ABHD11, ABHD6, ABI2, ABRA, ABTB1, ACAA2, ACAD11, ACADL, ACADM, ACADS, ACADSB, ACADVL, ACAP3, ACAT1, ACBD4, ACE, ACO2, ACOT11, ACOT8, ACOX3, ACP6, ACSF2, ACSF3, ACSL1, ACSL3, ACSS1, ACSS2, ACSS3, ACTA2, ACTG2, ACTN2, ACTR1B, ACTR6, ADA, ADAMTSL5, ADCK2, ADCY5, ADGRL4, ADIPOQ, AHCYL2, AIFM1, AIG1, AJUBA, AK3, AKAP6, AKAP7, AKAP9, AKR1B1, AKT3, ALAS1, ALDH1A1, ALDH1A2, ALDH1L2, ALDH5A1, ALDH6A1, ALKBH6, ALS2CL, AMN1, ANAPC13, ANAPC15, ANAPC16, ANAPC5, ANGEL2, ANGPT1, ANKH, ANKRD24, ANKRD39, ANKRD50, ANP32E, ANXA4, AOX1, APEH, APH1B, APP, APTX, AQP4, ARHGAP24, ARHGAP42, ARL14EP, ARL3, ARMCX5, ARPP21, ARRDC2, ART3, AS3MT, ASB11, ASB3, ASCC1, ASPA, ASXL2, ATF7IP, ATG10, ATG12, ATG4C, ATP1B1, ATP2A2, ATP5F1A, ATP5F1D, ATP5IF1, ATP5PB, ATP6V1D, ATP8A1, ATPAF2, ATR, ATRN, ATRNL1, ATRX, ATXN7L2, AUH, B3GALT4, B3GLCT, B4GALNT1, BABAM2, BAZ2B, BBX, BCL9L, BFAR, BMF, BMPR1A, BRD3, BSDC1, BUD31, C1QTNF1, CAB39L, CACNG6, CADM3, CALD1, CAP2, CAPN7, CARD10, CARNMT1, CASP6, CASP8AP2, CATSPER2, CATSPER4, CBFA2T2, CCDC102A, CCDC186, CCDC32, CCDC61, CCDC66, CCDC77, CCHCR1, CCNDBP1, CCNE2, CCNF, CCNH, CCPG1, CD302, CDC123, CDC23, CDC40, CDC7, CDCA5, CDKN1B, CDS2, CEP120, CEP135, CEP19, CERS5, CFAP410, CFL2, CGNL1, CGRRF1, CHMP5, CHRDL1, CIAO2A, CIDEC, CKAP5, CLCN4, CLEC14A, CLIP4, CLPP, CLSPN, CNN1, CNNM4, COBLL1, COG5, COL1A2, COL28A1, COMMD3, COMMD8, COMT, COPG2, COQ5, COQ8A, COQ9, COX4I1, COX6A2, COXFA4, CPSF3, CPT1B, CPT2, CPXM2, CREBL2, CREG1, CRELD1, CRHR2, CROT, CS, CSRP1, CTNND1, CTNS, CTSF, CUEDC1, CUL9, CWF19L2, CYB561, CYB5D2, CYB5R1, CYB5R4, DAP3, DBT, DCLRE1A, DCLRE1C, DCN, DDHD2, DENND2A, DENND6A, DHRS4, DHRS7, DHX40, DKK3, DLC1, DLD, DMXL2, DNAL4, DNASE1L3, DNMT3A, DPP4, DPY19L4, DPYSL2, DSTN, DYNC2LI1, DYNLT1, EBAG9, EBF1, EBF3, ECH1, ECHDC1, ECM2, EDEM2, EFEMP1, EHD2, EHMT2, ELMOD2, EMC2, EML2, ENPEP, ENPP2, ENPP4, ENTREP3, EPHB3, EPHX2, ERBB3, ERGIC2, ERI3, ERLIN2, ERMP1, ETFA, ETFB, ETFDH, ETFRF1, EXD2, EXOC6B, EXOC7, F3, FAAH, FAH, FAM120B, FAM162A, FASTKD2, FBF1, FBLN1, FBLN5, FBLN7, FBXL4, FBXO21, FBXO6, FBXW8, FDFT1, FDX1, FEM1C, FERMT2, FEZ2, FGF1, FGFR1OP2, FGFRL1, FGGY, FIBP, FIG4, FIS1, FITM1, FKBP3, FLAD1, FMC1, FMOD, FOXN2, FOXN3, FPGT, FRA10AC1, FRRS1, FRZB, FSCN1, FZD1, GAS2L1, GAS6, GCA, GCDH, GCNT1, GDAP2, GDE1, GFM1, GHR, GIN1, GLCE, GLG1, GLRX5, GMNN, GMPR2, GNE, GNPAT, GORAB, GORASP1, GOT1, GOT2, GPATCH11, GPHN, GPR137, GPR34, GSTK1, GSTZ1, GYPC, HABP4, HADHA, HADHB, HARS2, HDDC2, HDHD2, HEATR5B, HECTD4, HEMK1, HERC1, HIBADH, HIGD2A, HLTF, HOMER2, HPGD, HPS1, HPS3, HPS4, HS1BP3, HSBP1, HSD17B1, HSD17B11, HSD17B12, HSD17B4, HSD17B8, HSDL2, HSF4, HSPBAP1, HVCN1, HYAL1, HYCC2, ICA1, ICE2, IFT38, IFT57, IFT74, IGDCC4, IGSF3, IKZF2, IMMT, INPP5A, INPP5B, INSYN1, IP6K2, IQCB1, IQCC, IQGAP3, IRX3, ISCA2, ISYNA1, ITGA2B, ITGAV, ITIH4, ITPA, IVD, IVNS1ABP, JAM2, JCHAIN, JKAMP, KATNB1, KCNB1, KCNMA1, KCTD6, KCTD9, KGD4, KIFAP3, KITLG, KLF12, KLF15, KLHDC10, KLHDC3, KLHL28, KLHL38, KPNA5, KRCC1, KREMEN1, L1CAM, LAD1, LAMA4, LAPTM4B, LARS2, LBX1, LDHD, LGI4, LIAS, LIN37, LNPEP, LNX1, LONP2, LPL, LRIF1, LRIG1, LRIG2, LRP4, LRP5, LRRC45, LSM3, LXN, LYRM1, MAGIX, MALSU1, MALT1, MAP2K5, MAP4K2, MAP4K3, MAPT, MASP1, MB21D2, MCCC2, MCPH1, ME3, MED24, MED7, MEOX1, METAP1D, METTL14, METTL18, MFN2, MFNG, MGME1, MGP, MGST2, MIB2, MICU1, MIEF2, MIEN1, MIGA1, MIGA2, MINDY1, MINDY2, MIPEP, MIPOL1, MITD1, MITF, MLH3, MLYCD, MMAB, MMD, MMP16, MMP2, MMP24, MMS22L, MNAT1, MOCS2, MPC2, MPHOSPH9, MPI, MRAS, MRPL10, MRPL22, MRPL27, MRPL33, MRPS14, MRPS18A, MRPS18B, MRPS21, MRPS28, MSANTD4, MSTN, MTA3, MTERF1, MTFR1L, MTHFR, MTMR4, MTR, MTURN, MVD, MXI1, MYBPC1, MYCT1, MYEF2, MYG1, MYH7, MYO10, MYOM3, MYOZ2, MZT1, NAA35, NABP2, NARS2, NBN, NCAPD2, NCK1, NCKAP5L, NDRG4, NDUFA6, NDUFA8, NDUFAB1, NDUFAF7, NDUFB11, NDUFB4, NDUFB6, NDUFV1, NEBL, NEO1, NFIB, NFS1, NFU1, NHSL1, NID1, NIF3L1, NIPSNAP2, NME6, NMNAT3, NNT, NOSTRIN, NPC2, NPHP4, NPNT, NPR1, NSMCE1, NSMCE2, NT5C1A, NT5C3A, NT5DC1, NTN4, NTPCR, NUBPL, NUDCD2, NUDT13, NUDT16, NUDT19, NUMA1, NUP37, OAZ2, ORC3, ORMDL3, PADI2, PAM16, PANK4, PARD3B, PARP1, PARP2, PARP3, PARVB, PATJ, PBXIP1, PCBD1, PCCA, PCYOX1, PDE1A, PDE3A, PDE3B, PDE7A, PDGFC, PDHA1, PDHB, PDK1, PDK2, PDLIM5, PDP1, PDZD11, PELI3, PER1, PEX1, PEX11A, PEX2, PEX3, PGAP1, PGAP2, PGGHG, PHACTR2, PHF14, PHF21A, PHGDH, PHTF2, PI16, PIGF, PIGQ, PIK3C3, PIKFYVE, PINK1, PIR, PITX3, PJA1, PKD2, PKIA, PLA2G6, PLCE1, PLD1, PLD3, PLEKHG2, PLEKHG3, PLIN4, PLK2, PLTP, PM20D2, PMP2, PMPCB, PMS1, POLD2, POLG2, POLH, POLL, POLQ, PPA2, PPIF, PPM1L, PPTC7, PRDX2, PRDX3, PRKAG1, PRKAR2B, PRKCQ, PRKD2, PRMT9, PROS1, PROSER2, PRPF40B, PRRX1, PRXL2C, PSIP1, PSPH, PTCD2, PTDSS1, PTGES2, PTPN13, PTPRG, PTPRS, RAB28, RABL3, RAD1, RAPGEF3, RAPGEF4, RASAL2, RASIP1, RASL11A, RBMS2, RCAN3, RCBTB2, RCOR3, RECQL5, REM1, RETSAT, REV3L, RFX7, RGCC, RHBDD3, RINT1, RITA1, RNASEH2A, RNF13, RNF150, RNF207, RNPC3, ROBO1, RPA2, RPUSD3, RRM1, RRM2B, RSBN1L, RSPO3, RTN4, RTTN, RUBCN, S100A1, S100PBP, SAMM50, SAMTOR, SAT2, SBF2, SCAMP1, SCAPER, SCCPDH, SCFD2, SCRN3, SDHAF2, SDHB, SDHC, SEC62, SEMA3G, SERPINB9, SESN1, SETBP1, SGCD, SGO2, SGSM2, SH3D19, SHE, SIDT2, SIRAL1, SLC22A3, SLC25A1, SLC25A12, SLC25A20, SLC25A23, SLC25A26, SLC25A27, SLC25A4, SLC26A11, SLC27A1, SLC35A5, SLC37A1, SLC38A4, SLC4A4, SLC7A2, VMA22
Column: 41597_2026_7824_MOESM3_ESM.xlsx-8h-Table_S3_Lists_of_differentially_expressed_genes_DEGs_at_each_time_point_versus_uninjured_control_for_rat_and_pig_separately

Paper: PMC13748583 (part 1 of 6)
